Gene lists read by software from the paper's tables and supplementary files (Rummagene). Names were converted to human gene symbols, whatever the organism studied; row order is not kept.

Genes (17): AGT, ATF4, BACE2, BAIAP2L1, CA4, GRB7, LXN, MAVS, NFRKB, PABPC1, PDIA3, RBBP4, RET, RP2, SDCBP, SF3B1, SPG7
Column: msb0010-0752.nxml--Unnamed_1
Caption: Since the application of both scores sometimes results in contradictory predictions (Hicks et al, 20**1**)  Relationship between the predictions derived from SIFT and Polyphen and the structural features calculated for the selected subset of variants. Unfavourable structural properties of the mutations are highlighted in bold and underlined, and partially unfavourable properties are highlighted in bold. The remaining properties were neutral. The first column contains the mutation; the second column contains the gene name; the third column contains the PDB identifier of the structure template; the fourth column lists the SIFT scores; the fifth column lists the Polyphen scores; the sixth column contains the prediction according to the SIFT and Polyphen scores as: ND: non-damaging and D: deleterious; the seventh column contains the polarity change in a hydrophobicity scale (see Materials and Methods); the eighth column contains the change in the protein charge, based on changes in the charge of the changed residue (see Materials and Methods); the ninth column lists the SNAP prediction, N: neutral and NN: non-neutral, with the accuracy in brackets; the tenth column contains the SMD prediction N: neutral, S: stabilizing, SS: slightly stabilizing, D: destabilizing, SD: slightly destabilizing and HD: highly stabilizing and causing protein malfunction; the eleventh column contains the SMD pseudo ΔΔG; and the twelfth column lists the change in percentage of solvent accessibility, coded as A: accessible, PA: partly accessible and B: buriedGeneSPG7NFRKBCA4PDIA3RBBP4RETLXNBACE2SF3B1PABPC1SDCBPRP2AGTATF4GRB7MAVSBAIAP2L1

Genes (136): ABL1, ACVR1B, AKT1, ALK, AMER1, APC, AR, ARID1A, ARID1B, ARID2, ASXL1, ATM, ATRX, AXIN1, B2M, BAP1, BCL2, BCOR, BRAF, BRCA1, BRCA2, CARD11, CASP8, CBL, CDC73, CDH1, CDKN2A, CDKN2C, CEBPA, CIC, CREBBP, CRLF2, CSF1R, CTNNB1, CYLD, DAXX, DNMT1, DNMT3A, EGFR, EP300, ERBB2, EZH2, FBXW7, FGFR2, FGFR3, FLT3, FOXL2, FUBP1, GATA1, GATA2, GATA3, GNA11, GNAQ, GNAS, H3-3A, H3C2, HNF1A, HRAS, IDH1, IDH2, IKZF1, JAK1, JAK2, JAK3, KDM5C, KDM6A, KIT, KLF4, KMT2C, KRAS, LMO1, MAP2K1, MAP2K4, MAP3K1, MDM2, MDM4, MED12, MEN1, MET, MLH1, MPL, MSH2, MSH6, MYC, MYCL, MYCN, MYD88, NCOA3, NCOR1, NF1, NF2, NFE2L2, NKX2-1, NOTCH1, NOTCH2, NPM1, NRAS, PAX5, PBRM1, PDGFRA, PHF6, PIK3CA, PIK3R1, PPP2R1A, PRDM1, PTCH1, PTEN, PTPN11, RB1, RET, RNF43, RUNX1, SETBP1, SETD2, SF3B1, SKP2, SMAD2, SMAD4, SMARCA4, SMARCB1, SMO, SOCS1, SOX9, SPOP, SRSF2, STAG2, STK11, TET2, TNFAIP3, TP53, TRAF7, TSC1, TSHR, U2AF1, VHL, WT1
Column: msb0010-0752-SD5.xlsx-Hoja1-CCND1
Caption: Supplementary Table S3

Genes (261): AAAS, ABCC6, ACAT1, ACTC1, ACVR1, ACVRL1, ADAMTS10, ADAMTS17, ADGRV1, AKAP9, ALDH3A2, ALMS1, ALOX12B, ALPL, AP3B1, APC, ATM, ATP10A, ATR, ATRX, BCS1L, BLM, BRAF, BRCA1, BRCA2, BUD23, CACNA1C, CASK, CAV3, CBX2, CDH23, CDKN2A, CEP290, CFTR, CHEK2, CLRN1, CNGA3, CNGB3, COL11A1, COL11A2, COL2A1, COL4A3, COL4A4, COL4A5, CPAP, CREBBP, CSRP3, CYLD, DDB2, DHH, DMRT1, DNAAF1, DNAAF2, DNAH11, DNAH5, DNAI1, DNAI2, DSPP, DYNC2H1, EDA, EDAR, EDN3, EDNRB, EFNB1, ENG, EP300, EPB41, EPCAM, ERCC2, ERCC3, ERCC4, ERCC5, ERCC6, ERCC8, ESCO2, EVC, EVC2, EYA1, F11, F12, F2, F8, F9, FBN1, FERMT3, FGA, FGB, FGD1, FGF10, FGFR2, FGFR3, FGG, FLCN, FLG, FLNA, FLNB, FMR1, FOXC1, FOXL2, GHR, GJB2, GJB6, GNAS, GTF2H5, HBA2, HBB, HOXA1, HOXD13, HPS1, HRAS, IFT122, IFT80, IGF2, IKBKG, INSR, IQCB1, ITGB2, KCNE1, KCNE2, KCNH2, KCNJ2, KCNJ5, KCNK9, KCNQ1, KIT, KRAS, KRT1, KRT10, KRT16, KRT17, KRT6A, KRT6B, KRT81, KRT83, KRT86, LAMP2, LBR, LMNA, LMX1B, LYST, MAP3K1, MECP2, MED12, MEN1, MITF, MLH1, MPLKIP, MSH2, MUTYH, MYBPC3, MYH6, MYH7, MYL2, MYL3, MYLK2, MYO7A, NBN, NDN, NF1, NF2, NME8, NOD2, NOTCH2, NPHP1, NPHP4, NR0B1, NR5A1, NRAS, NSD1, OCA2, OCLN, OCRL, OPN1LW, OPN1MW, PAX3, PCDH15, PDE6C, PDZD7, PHF6, PITX2, PKD1, PKD2, PKHD1, POLH, POLR1C, POLR1D, POR, PORCN, PRKAG2, PRKAR1A, PRPS1, PTCH1, PTEN, PTPN11, RAF1, RCC1L, RET, RFC2, RNASEH2A, RNASEH2B, RNASEH2C, RPS6KA3, RSPH4A, RSPH9, SAMHD1, SCN4B, SCN5A, SDCCAG8, SH3BP2, SIX5, SLC16A2, SLC35C1, SLC45A2, SLC4A1, SLC52A3, SLC6A19, SNAI2, SNTA1, SOS1, SOX10, SOX3, SOX9, SPINK5, SPTA1, SPTB, SRY, STS, TBX1, TCAP, TCOF1, TGFBR1, TGFBR2, TMC6, TMC8, TNNC1, TNNI3, TNNT2, TP53, TP63, TPM1, TREX1, TRIM37, TRPS1, TSC1, TSC2, TTC7A, TYR, TYRP1, UBE3A, UBR1, USH1C, USH1G, USH2A, VCL, WAS, WDR35, WHRN, WRN, WT1, XPA, XPC
Column: msb0010-0752-SD4.xlsx-Hoja1-symbol
Caption: Supplementary Table S2

Paper: PMC4299661
